Paper: PMC4382539
Gene lists read by software from the paper's tables and supplementary files (Rummagene). Names were converted to human gene symbols, whatever the organism studied; row order is not kept.

Column: v1.xml-Table_1-Protein
Genes (7): ZDHHC3 GABARAP TRAK2 ARFGEF2 HAP1 C1QBP GTF3A
